Paper: PMC12649328
Gene lists read by software from the paper's tables and supplementary files (Rummagene). Names were converted to human gene symbols, whatever the organism studied; row order is not kept.

Column: animals-15-03232.nxml-Table_2-Gene
Genes (5): NR1H4 ABCB11 SLC10A2 SLC10A1 GPBAR1
